Paper: PMC10320295 (part 1 of 4)
Source: Rummagene, which extracts columns of genes from supplementary tables. Genes are given as human symbols even where the study used another organism, and not in the table's order.

Column: fnagi-15-1183119.pdf-1-Gene_symbol
Genes (17): APOC1, APOC2, AZGP1, CISD1, CNTNAP1, CR1, CTSH, DOC2A, ERBB2, ERC2, GPR17, HLA-DQB1, HLA-DRA, HLA-DRB1, IL34, IQCK, NSF

Column: Table_1.xlsx-Supplementary_Table_1-Unnamed_1
Caption: After removing the duplicate genes, a total of 670 potential genes (FDR < 0.05, **Supplementary Table 1**)  Click here for additional data file
Genes (135): ALG3, ANXA11, AP4M1, APOC2, ARHGAP1, ARL17A, ARL17B, ASB14, ATP8B3, AZGP1, BTNL2, C1QTNF4, CAMK2N2, CBY1, CD82, CDK10, CEACAM19, CFAP119, CHRNE, CNIH4, CR1, CRIP2, CTSH, DCTN5, DNA2, DNAH11, EARS2, EFCAB5, EGFR, EPHX2, EXOSC1, FIBP, GALNT6, GEMIN7, GIGYF1, GINM1, GOSR1, GPC5, HACD4, HLA-A, HLA-DOB, HLA-DQA2, HLA-DRB5, HSD3B7, HSPA4, ILRUN, INO80E, KANSL1, KAT8, KLC3, KNOP1, LACTB, LAMTOR4, LATS1, LIMK2, LRRC37A, LRRC37A2, LRRFIP2, MAPK3, MICA, MICB, MRPL43, MTCH2, MYO15A, NCOA7, NDUFS2, NME8, NR1H3, NUSAP1, OARD1, OSGIN2, PABPC1, PGAP3, PGAP6, PLEKHM1, POLR2E, PPP1R37, PRKRIP1, PRSS36, PRSS53, PVR, PVRIG, RAB8B, RBBP5, RERE, RGS5, RNF40, RRP12, RSPO4, SEL1L3, SEMA4G, SERPINB1, SFI1, SH2D4B, SHLD2, SIGLEC11, SIRPB1, SLC12A9, SLC25A16, SLC26A1, SLC35G2, SLC4A8, SNX31, SNX32, STAG3, STX4, SUPT4H1, TBX6, TEX14, TMEM163, TMEM219, TMEM81, TRAF3, TRIM72, TSPOAP1, TUBG2, UFSP1, VWA5B2, WDR12, WNT3, XPNPEP3, XRCC3, YPEL3, ZKSCAN1, ZKSCAN3, ZKSCAN5, ZNF232, ZNF296, ZNF404, ZNF45, ZSCAN16, ZSCAN23, ZSCAN26, ZSCAN31, ZSCAN9

Column: Table_1.xlsx-Supplementary_Table_1-Unnamed_2
Caption: After removing the duplicate genes, a total of 670 potential genes (FDR < 0.05, **Supplementary Table 1**)  Click here for additional data file
Genes (143): ACE, ACTR1B, ANXA11, AP4M1, APOBEC2, APOC2, ARL17A, ASB14, ASPHD1, ATP8B3, AZGP1, CAMK2N2, CARF, CBY1, CCDC6, CD2AP, CDK10, CEACAM19, CFAP119, CHRNE, CLU, CNPY4, CR1, CTDNEP1, DCAF16, DNA2, DNAH11, DYDC2, EARS2, EGFR, EML2, EPHX2, F2RL2, FIBP, FRAT1, GALNT6, GEMIN7, GIGYF1, GINM1, GOSR1, GRN, GTF2H1, HACD4, HEXB, HLA-DOB, HLA-DQA2, HLA-DRA, HLA-DRB1, HLA-DRB5, HSD3B7, IBSP, ICA1L, ILRUN, INO80E, ITGB1BP1, KAT8, KDELR3, KNOP1, LACTB, LATS1, LIMK2, LRRC37A, LRRC37A2, LRRFIP2, MAP2K1, MARVELD3, METTL25B, MICA, MICB, MRPL1, MRPL43, MTCH2, MYO15A, NCOA7, NDUFS2, NUSAP1, OSGIN2, OTULIN, OTULINL, PABPC1, PDIA4, PGAP3, PGAP6, PGBD1, PLEKHM1, PNRC2, POLR2E, PPP1R14B, PRKRIP1, PRR14, PRSS36, PTPA, PVR, PVRIG, RAB8B, RBBP5, RGS5, RIN3, RITA1, RNF40, SAA4, SCIMP, SERPINB1, SFI1, SHLD2, SIRPB1, SLC25A16, SLC26A1, SLC35G2, SLC39A13, SNX1, SNX31, SNX32, STAG3, STX4, STX6, SUPT4H1, TAOK2, TBX6, TEX14, TMEM254, TMEM81, TRAF3, TRIM72, TSPAN14, UFSP1, WDR12, XPNPEP3, XRCC3, ZCCHC2, ZKSCAN3, ZKSCAN5, ZMYND19, ZNF221, ZNF232, ZNF296, ZNF404, ZNF45, ZNF707, ZSCAN16, ZSCAN23, ZSCAN26, ZSCAN31

Column: Table_1.xlsx-Supplementary_Table_1-Unnamed_3
Caption: After removing the duplicate genes, a total of 670 potential genes (FDR < 0.05, **Supplementary Table 1**)  Click here for additional data file
Genes (171): ABCA7, ABCF3, ACTR1B, ALG3, ANXA11, AP4M1, APH1B, APOC2, APOC4, APOE, ARHGAP27, ARL17A, ASB14, ATP8B3, AZGP1, BAG5, BAZ2B, BTNL2, C1QTNF4, CASS4, CCDC6, CD33, CD82, CDK10, CEACAM19, CELF1, CFAP119, CHRNE, CLEC18B, CNIH4, CNPY4, CNTNAP1, CPSF3, CR1, CRHR1, CRIP2, CSTF1, CTSH, CYP27C1, DCAF16, DCTN5, DEFB134, DNA2, DNAH11, DRC10, DTX4, DYDC2, EARS2, EGFR, EPHX2, FAM180B, FCER1G, FIBP, GABPA, GALNT6, GEMIN7, GGA2, GIGYF1, GINM1, GJC3, GOSR1, GPC2, GPRC5B, GRN, H4C3, HLA-DOB, HLA-DQA2, HLA-DRA, HSD3B7, ILRUN, INO80E, ITGB1BP1, JAML, KANSL1, KAT8, KDELR3, KNOP1, LACTB, LATS1, LIMS1, LRRC37A, LRRC37A2, LRRFIP2, MAPK3, MAT1A, METTL25B, MICA, MICB, MRPL43, MS4A4A, MTCH2, MYO15A, NDUFS2, NECTIN2, NKPD1, NME8, NUSAP1, OSGIN2, OTULIN, PABPC1, PAGR1, PERM1, PFDN2, PGAP3, PLEKHM1, PNRC2, POLR2E, PPP1R14B, PPP4C, PRSS36, PSMC3, PTPA, PVR, PVRIG, RAB8B, RASGEF1C, RASGRP3, REEP3, RITA1, RNF40, SCAND3, SCIMP, SEL1L3, SERPINB1, SFI1, SHARPIN, SHLD2, SIRPB1, SIRPG, SLC25A16, SLC25A17, SLC26A1, SLC35G2, SLC39A13, SLC4A8, SLC75A1, SNX31, SNX32, SSH2, STAG3, STX4, SUPT4H1, TBX6, TEKT4, TEX14, TMEM163, TMEM254, TMEM81, TNFSF13B, TRPM8, TUBG2, TWNK, UFSP1, WDR12, WNT3, WWP2, XPNPEP3, XRCC3, YPEL3, ZCCHC2, ZKSCAN3, ZNF165, ZNF232, ZNF296, ZNF404, ZNF45, ZNF646, ZNF655, ZSCAN23, ZSCAN26, ZSCAN31

Column: Table_1.xlsx-Supplementary_Table_1-Unnamed_4
Caption: After removing the duplicate genes, a total of 670 potential genes (FDR < 0.05, **Supplementary Table 1**)  Click here for additional data file
Genes (149): ABCA7, ABCF3, ACE, ACTR1B, ADCY5, AGFG2, ALKBH5, APH1B, ARHGAP27, ARL17A, ARL17B, ARMC5, ASB14, ATP8B3, AZGP1, BAG5, BCAM, BCL2, BIN1, BPTF, BTNL2, C1QTNF4, CAMK2N2, CD2AP, CDK10, CEACAM19, CISD1, CNIH4, CNPY4, COG7, CPEB3, CPSF3, CTSH, DEFB134, DNA2, DNAJC4, DOK3, EARS2, EGFR, EPHX2, ERC2, ERCC2, FAM180B, GALNT6, GIGYF1, GINM1, GOSR1, GPRC5B, GRN, GTF2H1, HLA-DOA, HLA-DOB, HLA-DQA2, HLA-DRB5, HSD3B7, HSPA4, ILRUN, INO80E, IQCK, ITGB1BP1, KAT8, KATNA1, KLHDC9, KNOP1, LACTB, LAMTOR4, LATS1, LRRC37A, LRRC37A2, MAPK3, MAPT, MARVELD3, METTL25B, MRPL43, MTCH2, MTMR4, NDUFS2, NDUFS3, NEURL2, NIT1, NKAIN2, NME8, NUP43, NUSAP1, OTULIN, PAGR1, PALB2, PGAP6, PLCG1, PLD2, PLEKHA1, POLR2E, PPP1R14B, PPP1R37, PRKRIP1, PRSS36, PRXL2A, PVR, PVRIG, RBBP5, RNF185, RSPO4, SCARA3, SCIMP, SERPINB1, SETD1A, SHLD2, SIRPA, SIRPB1, SIRPG, SLC25A16, SLC26A1, SLC35G2, SLC39A13, SLC39A7, SLTM, SNX31, SNX32, SPI1, SPPL2C, SSH2, STAG3, STYX, TEX14, TM9SF3, TMEM106B, TMEM81, TRIM39, TSPAN14, UFSP1, WDR81, WNT3, WNT5A, XPNPEP3, XRCC3, YPEL3, ZKSCAN1, ZKSCAN3, ZKSCAN5, ZNF165, ZNF232, ZNF283, ZNF296, ZNF45, ZNF646, ZNF668, ZSCAN23, ZSCAN26, ZSCAN31

Column: Table_1.xlsx-Supplementary_Table_1-Unnamed_5
Caption: After removing the duplicate genes, a total of 670 potential genes (FDR < 0.05, **Supplementary Table 1**)  Click here for additional data file
Genes (170): ABCA7, ABCF3, ACE, ACTR1B, AGFG2, ANKRD36, ANXA11, APH1B, APOC2, ARHGAP27, ARL17A, ARL17B, ATP8B3, AZGP1, BAG5, BAG6, BCAM, BIN1, BTNL2, C1QTNF4, CAMK2N2, CAMTA2, CARF, CD2AP, CDK10, CEACAM19, CFAP119, CHRNE, CISD1, CLPTM1, CNIH4, COG7, CPSF3, CRHR2, CTSB, CTSH, CTSW, DEDD, DEFB134, DMRTA2, DNA2, EARS2, EFCAB5, EGFR, EPHX2, ERC2, ERCC2, FAM180B, FIBP, FMNL1, GALNT6, GAREM2, GEMIN7, GINM1, GNL1, GOSR1, GPR17, GPRC5B, GRID2IP, GRN, H4C3, HES4, HEXB, HLA-DOA, HLA-DOB, HLA-DQA2, HLA-DQB1, HLA-DRA, HLA-DRB1, HP1BP3, HSD3B7, HSPA4, IL20RB, INO80E, IQCK, KAT8, KNOP1, LACTB, LAMTOR4, LATS1, LRRC37A, LRRC37A2, MAPK3, MAPT, MARVELD3, MAT1A, MATK, METTL25B, MRPL43, MRPS18B, MTCH2, NDUFS2, NDUFS3, NEIL2, NIPA2, NKAIN2, NME8, NSF, NTRK1, NUSAP1, OSGIN2, PAGR1, PCDH1, PGAP3, PGAP6, PICALM, PLCG1, PLEKHM1, POLR2E, PPP1R37, PPP2R2A, PRKRIP1, PRSS36, PVR, PVRIG, RAB8B, RBBP5, RNF185, RNF40, SAA4, SCIMP, SERPINB1, SETD1A, SFI1, SHARPIN, SHLD2, SIRPA, SIRPB1, SLC12A9, SLC25A11, SLC25A16, SLC26A1, SLC35G2, SLC39A13, SNX31, SNX32, SPAG9, SPDEF, SPPL2C, SSH2, STAG3, STX1B, STYX, SUN2, SYTL2, TCTN2, TEX14, TMEM106B, TRAPPC6A, TRIP6, UFSP1, VKORC1, WDR12, WDR81, WWP2, XPNPEP3, XRCC3, YPEL3, ZCCHC2, ZKSCAN1, ZKSCAN3, ZKSCAN5, ZNF232, ZNF283, ZNF296, ZNF45, ZNF646, ZSCAN23, ZSCAN26, ZSCAN31

Column: Table_1.xlsx-Supplementary_Table_1-Unnamed_6
Caption: After removing the duplicate genes, a total of 670 potential genes (FDR < 0.05, **Supplementary Table 1**)  Click here for additional data file
Genes (164): ABCA7, ACE, ACOT1, ACSS2, ACTR1B, ANKRD36, ANXA11, AP4M1, APH1B, APOC1, APOC2, ARHGAP27, ARL17A, ASB14, ATP8B3, AZGP1, BAG5, BAG6, BTNL2, C1QTNF4, CBY1, CD2AP, CD82, CDK10, CEACAM19, CFAP119, CHRNE, CNPY4, CPLX1, CR1, CRHR1, CRIP2, CSTF1, CTSH, CTSW, DCAF16, DCLK3, DNA2, DNAH11, EARS2, EGFR, EPHX2, ERBB2, ERCC2, FAM180B, FAM209B, FCER1G, FES, FIBP, GALNT6, GEMIN7, GIGYF1, GINM1, GOSR1, GRN, HACD4, HELZ2, HLA-DOB, HLA-DQA2, HLA-DRA, HSD3B7, ICA1L, ILRUN, INO80E, ITGB1BP1, KANSL1, KAT8, KDELR3, KNOP1, LACTB, LATS1, LRRC37A, LRRC37A2, LRRFIP2, LYPD5, MARVELD3, METTL25B, MICA, MICB, MIEF2, MRPL43, MTCH2, MTSS2, MYO15A, NDUFAF6, NDUFS2, NME8, NTRK1, NUSAP1, OSGIN2, PDIA2, PGAP3, PGAP6, PGBD1, PLEKHA1, PLEKHM1, PLTP, PNRC2, POLR2E, PPP4C, PRSS36, PTPA, PVR, PVRIG, RAB8B, RBBP5, RIN3, RNF185, RSPO4, SAP30L, SEL1L3, SEMA4G, SERPINB1, SFI1, SHLD2, SIGLEC7, SIRPB1, SLC25A16, SLC26A1, SLC39A13, SLC4A8, SLC75A1, SNX1, SNX31, SNX32, SPINK2, SPPL2C, STAG3, STX4, STYX, SUPT4H1, TBX6, TCTN2, TEKT4, TEX14, TMEM106B, TMEM163, TMEM81, TRAF3, TRANK1, TRAPPC6A, TRIM72, TSPAN14, TUBG2, UBASH3B, UFSP1, VGF, VKORC1, WDR12, XPNPEP3, XRCC3, YPEL3, ZBTB43, ZKSCAN3, ZNF221, ZNF232, ZNF283, ZNF296, ZNF45, ZNF668, ZSCAN16, ZSCAN23, ZSCAN26, ZSCAN31

Column: Table_1.xlsx-Supplementary_Table_1-Unnamed_7
Caption: After removing the duplicate genes, a total of 670 potential genes (FDR < 0.05, **Supplementary Table 1**)  Click here for additional data file
Genes (146): ABRA, ACE, ACOT1, ACTR1B, ALG3, ANXA11, AP4M1, APH1B, APOC2, ARHGAP27, ARL17A, ASB14, ASPHD1, AZGP1, BIN1, BTNL2, C1QTNF4, CAMK2N2, CBY1, CDK10, CEACAM19, CFAP119, CHRNE, CLU, CNPY4, CPSF3, CR1, CSTF1, CTDNEP1, CTSH, CTSW, DNA2, DNAH11, DNAJC4, EARS2, EGFR, EPHX2, ERLIN1, FAM180B, FIBP, GABBR1, GALNT6, GIGYF1, GINM1, GOSR1, GPRC5B, GRN, HLA-DOB, HLA-DQA2, HLA-DRA, HLA-E, HS3ST3B1, HSD3B7, HSPA4, ICA1L, IL34, ILRUN, INO80E, ITGB1BP1, KANSL1, KAT8, KNOP1, LACTB, LANCL2, LATS1, LRRC37A, LRRC37A2, LRRFIP2, MARVELD3, MAT1A, MICA, MICB, MRPL1, MRPL43, MS4A4A, MTCH2, MYO15A, NDUFS2, NECTIN2, NEU1, NME8, NSF, NUSAP1, OARD1, OSGIN2, PABPC1, PGBD1, PLEKHM1, POLR2E, PPP1R37, PPP4C, PRSS36, PTPA, PVR, PVRIG, RBBP5, RERE, RIN3, RNF185, RNF40, S100A14, SCARA3, SERPINB1, SEZ6L2, SFI1, SHARPIN, SIRPB1, SLC12A9, SLC25A16, SLC26A1, SLC35G2, SLC39A13, SLC4A8, SNX31, SNX32, SPPL2C, STAG3, STX4, SULT1A3, SUPT4H1, TBX6, TEKT4, TEX14, TMEM106B, TMEM163, TMEM81, TOP3A, TRIM72, TSPAN14, TUBG2, UFSP1, WDR12, WWP2, XPNPEP3, YPEL3, ZKSCAN3, ZKSCAN5, ZNF232, ZNF283, ZNF296, ZNF45, ZNF646, ZNF668, ZSCAN23, ZSCAN26, ZSCAN31

Column: Table_1.xlsx-Supplementary_Table_1-Unnamed_8
Caption: After removing the duplicate genes, a total of 670 potential genes (FDR < 0.05, **Supplementary Table 1**)  Click here for additional data file
Genes (138): ABCA7, ACE, ACTR1B, ALKBH5, ANXA11, AP4M1, APH1B, APOC4, ARL17A, ARL17B, ASB14, ASPHD1, AZGP1, BTNL2, C1QTNF4, CARF, CBY1, CD2AP, CD82, CDK10, CEACAM19, CFAP119, CHRNE, CLASRP, CLU, CNPY4, CR1, CRHR1, CTDNEP1, CTSH, CTSW, DCTN5, DDX54, DNA2, DNAH11, EARS2, EFCAB5, EGFR, EPHX2, FAM209B, FCER1G, FIBP, FNBP4, GALNT6, GIGYF1, GINM1, GJC3, GOSR1, GPC2, GRN, GTF2H1, HLA-DOB, HLA-DQA2, HSD3B7, HSPA4, ILRUN, INO80E, ITGB1BP1, KAT8, KDELR3, KLC3, KNOP1, LACTB, LAMTOR4, LRRC37A, LRRC37A2, LRRFIP2, MAF, MARVELD3, METTL25B, MICA, MICB, MRPL43, MS4A4A, MTCH2, MYO15A, NCOA7, NDUFS2, NECTIN2, NME8, NUP43, NUSAP1, ORC2, OSGIN2, PGAP3, PGBD1, PLEKHA1, PLEKHM1, PLK1, POLR2E, PPP1R14B, PRR14L, PRSS36, PTPA, PVRIG, RASGEF1C, RBBP5, RERE, RGS5, RNF167, RNF40, SCIMP, SEMA4G, SERPINB1, SFI1, SHLD2, SIRPB1, SLC12A9, SLC25A17, SLC26A1, SLC39A13, SLC4A8, SNRPD2, SNX32, STAG3, STX4, STYX, SUPT4H1, TEX14, TMEM81, TUBG2, UFSP1, WNT3, XPNPEP3, XRCC3, YPEL3, ZKSCAN1, ZKSCAN3, ZNF232, ZNF283, ZNF296, ZNF45, ZNF646, ZSCAN16, ZSCAN21, ZSCAN23, ZSCAN26, ZSCAN31

Column: Table_1.xlsx-Supplementary_Table_1-Unnamed_9
Caption: After removing the duplicate genes, a total of 670 potential genes (FDR < 0.05, **Supplementary Table 1**)  Click here for additional data file
Genes (127): ABCA7, ACTR1B, ALG3, ANXA11, AP4M1, APOC4, ARL17A, ARL17B, ASB14, ASPHD1, ATP8B3, BTNL2, CAVIN1, CD33, CDK10, CEACAM19, CFAP119, CHRNE, CNIH4, CNPY4, CR1, CTDNEP1, CTSH, DCTN5, DNA2, EARS2, EGFR, EPHX2, FAM180B, FCER1G, FIBP, GALNT6, GEMIN7, GIGYF1, GOSR1, GRN, GTF2H1, HACD4, HIRIP3, HLA-DOB, HLA-DQA2, HLA-DRB1, HSD3B7, HSPA4, ILRUN, INO80E, ITGB1BP1, KANSL1, KAT8, KLC3, KNOP1, LACTB, LATS1, LRRC37A, LRRC37A2, LRRFIP2, MAPK3, MARK4, MARVELD3, METTL25B, MICA, MICB, MPP2, MRPL43, MTCH2, MYO15A, NCAPG, NCOA7, NDUFS2, NIT1, NME8, NUSAP1, NYAP1, PABPC1, PGAP3, PLEKHA1, PLEKHM1, PLTP, POLR2E, PPP1R14B, PRSS36, PVR, PVRIG, RASGRP3, RGS5, RNF40, RPN2, RSPO4, SAA4, SCIMP, SERPINB1, SFI1, SHARPIN, SHLD2, SIGLEC11, SIRPB1, SLC12A9, SLC25A16, SLC26A1, SLC75A1, SLX1A, SNX32, STAG3, STX4, STYX, SUPT4H1, TAF6, TCTN2, TEX14, TMEM163, TMEM254, TMEM81, TRAF3, TRAM1, TRIM72, TUBG2, UFSP1, VWA5B2, WNT3, XPNPEP3, YPEL3, ZKSCAN3, ZNF232, ZNF283, ZNF45, ZSCAN23, ZSCAN26

Column: Table_1.xlsx-Supplementary_Table_1-Unnamed_10
Caption: After removing the duplicate genes, a total of 670 potential genes (FDR < 0.05, **Supplementary Table 1**)  Click here for additional data file
Genes (175): ABCA7, ACOT1, ACSS2, ACTR1B, ALG3, ANKRD36, ANXA11, AP4M1, APOC1, APOC2, APOC4, APPL1, ARHGAP27, ARL17A, ARL17B, ASB14, ASPHD1, ATP5F1A, ATP8B3, AZGP1, BEST3, BIN1, BTNL2, C1QBP, C1QTNF4, C2, CAMK2N2, CBY1, CCDC88B, CD2AP, CDK10, CEACAM19, CFAP119, CHRNE, CLN5, CLPTM1, CNIH4, CNPY4, CNTNAP1, CR1, CRHR1, CTDNEP1, CTSH, CTSW, DNA2, DNAJC4, DTX4, DYDC2, EARS2, EGFR, EPHX2, ERCC2, FAM180B, FCER1G, FIBP, GABPA, GALNT6, GEMIN7, GIGYF1, GINM1, GOSR1, GRN, H4C3, HEXB, HLA-DOB, HLA-DQA2, HLA-DRA, HLA-DRB1, HSPA4, IL34, ILRUN, INO80E, ITGB1BP1, KANSL1, KAT8, KNOP1, LACTB, LATS1, LRRC37A, LRRC37A2, LRRFIP2, MARVELD3, MICA, MICB, MRPL43, MSH5, MTCH2, MYO15A, MYO1C, NCOA7, NDUFS2, NDUFS3, NECTIN2, NHLH2, NUP43, NUSAP1, NYAP1, OARD1, ORAI3, PABPC1, PGAP3, PGAP6, PGBD1, PLEKHM1, PMFBP1, POLR2E, PPP1R14B, PRSS36, PSMC3, PTPA, PVR, PVRIG, RBBP5, REXO1, RITA1, RNF40, RRP12, SCIMP, SEL1L3, SEMA4G, SERPINB1, SFI1, SHARPIN, SIRPB1, SLC25A16, SLC26A1, SLC35G2, SLC39A13, SNX1, SNX31, SNX32, SPINK2, SSH2, STAG3, STX4, SUPT4H1, TAF6, TAT, TBX6, TCTN2, TDRD12, TEKT4, TEX14, TMED4, TMEM219, TMEM81, TNPO3, TRAF3, TRAPPC14, TRIM72, TUBG1, TUBG2, UFSP1, VKORC1, VWA5B2, WDR12, WDR48, WDR81, WNT3, XPNPEP3, XRCC3, YPEL3, ZCCHC2, ZKSCAN3, ZNF232, ZNF283, ZNF296, ZNF324, ZNF45, ZSCAN16, ZSCAN23, ZSCAN26, ZSCAN31, ZSCAN9, ZYX

Column: Table_1.xlsx-Supplementary_Table_1-Unnamed_11
Caption: After removing the duplicate genes, a total of 670 potential genes (FDR < 0.05, **Supplementary Table 1**)  Click here for additional data file
Genes (161): ABCF3, AP4M1, APH1B, APOC2, ARHGAP27, ARL17A, ASB14, ASPHD1, ATP5F1A, ATP8B3, AZGP1, BIN1, BTNL2, C1QTNF4, CARF, CBY1, CD2AP, CD302, CD33, CD82, CDK10, CEACAM19, CFAP119, CFAP73, CHRNE, CLEC18B, CNPY4, CPSF3, CR1, CRHR1, CRIP2, CSTF1, CTSH, CTSW, DEFB134, DNA2, DNAH11, DOC2A, DRC10, DYDC2, EARS2, EGFR, EPHX2, FAM180B, FCER1G, FIBP, GALNT6, GEMIN7, GGA2, GIGYF1, GINM1, GOSR1, GOSR2, GPR17, GRN, GTF2H1, HEXB, HLA-DOB, HLA-DQA2, HLA-DRA, HSPA4, IL20RB, IL34, ILRUN, INO80E, KANSL1, KAT8, KDELR3, KNOP1, LACTB, LATS1, LRRC37A, LRRC37A2, LRRFIP2, MAF, MAPK3, METTL25B, MICA, MICB, MRPL43, MS4A4A, MTCH2, NDUFAF6, NDUFS2, NDUFS3, NECTIN2, NME8, NUSAP1, NYAP1, OSGIN2, PABPC1, PAGR1, PALB2, PGAP3, PLEKHM1, PNRC2, POLR1H, POLR2E, PRSS36, PRXL2A, PSMC3, PTPA, PVR, PVRIG, RBBP5, RGS5, RIN3, RNF40, RNF6, SCG2, SCIMP, SEL1L3, SERPINB1, SERPINF1, SFI1, SH2D2A, SHLD2, SIGLEC11, SIRPB1, SLC25A16, SLC26A1, SLC35G2, SLC39A13, SLC4A8, SNX1, SNX31, SNX32, STAG3, STX4, STYX, SUPT4H1, TAOK2, TCTN2, TEX14, TMEM163, TMEM219, TMEM225B, TMEM254, TMEM81, TRAM1, TRAPPC6A, TRIM72, TUBG2, UFSP1, VWA5B2, WDR12, XPNPEP3, XRCC3, YPEL3, ZCCHC2, ZKSCAN3, ZNF232, ZNF296, ZNF404, ZNF45, ZNF646, ZSCAN21, ZSCAN23, ZSCAN26, ZSCAN31, ZYX

Column: Table_1.xlsx-Supplementary_Table_1-Unnamed_12
Caption: After removing the duplicate genes, a total of 670 potential genes (FDR < 0.05, **Supplementary Table 1**)  Click here for additional data file
Genes (125): ABCA7, ACE, ACTR1B, ANXA11, AP4M1, APH1B, APOE, ARL17A, ASPHD1, ASTE1, B4GALT3, BLZF1, BTNL2, C1QTNF4, CARF, CCDC25, CD2AP, CD33, CDK10, CEACAM19, CHPF, CHRNE, CNIH4, CNPY4, CR1, CRHR1, CTSH, CTSW, DCAF7, DNA2, DNASE2B, DSTN, EARS2, EPHX2, ERBB2, ERCC2, FIBP, GALNT6, GEMIN7, GIGYF1, GINM1, GOSR1, GPC2, GRN, GTF2H1, HLA-DOB, HLA-DQA2, HNRNPD, ILRUN, INO80E, KANSL1, KAT8, KCNN4, KNOP1, LACTB, LATS1, LRCH4, LRRC37A, LRRFIP2, MAPK3, MAT1A, METTL25B, MICA, MRPL43, MS4A4A, MYO15A, NCOA7, NDUFS2, NECTIN2, NME8, NUSAP1, OARD1, OPA3, PDCL3, PGAP3, PHF23, PHOSPHO1, PNRC2, POLR1H, POLR2E, PRKD3, PRSS36, PSMC3IP, PVR, PVRIG, RBBP5, RGS5, RSPO4, SFI1, SFTPC, SIRPB1, SLC12A9, SLC25A16, SLC26A1, SLC35G2, SLC4A8, SNX31, SNX32, SORL1, STAG3, STYX, SUPT4H1, TCTN2, TEX14, TMEM81, TNKS, TP53INP1, TRAF3, TRAPPC6A, TSPOAP1, TUBG2, TWNK, UFSP1, VWA5B2, WNT3, XPNPEP3, XPOT, XRCC3, YPEL3, ZNF232, ZNF296, ZNF45, ZNF646, ZSCAN23, ZSCAN26

Column: Table_1.xlsx-Supplementary_Table_1-Unnamed_13
Caption: After removing the duplicate genes, a total of 670 potential genes (FDR < 0.05, **Supplementary Table 1**)  Click here for additional data file
Genes (107): ACTR1B, ALG3, ANKRD36, ANXA11, ARL17A, ASPHD1, ATP8B3, AZGP1, BIN1, BTNL2, CASS4, CCDC6, CDK10, CEACAM19, CHRNE, CNTNAP1, COPS6, CR1, CR2, CTSH, DCAF16, DCTN5, DNA2, EARS2, EPHX2, ERBB2, EXOSC1, FIBP, FRAT1, GALNT6, GEMIN7, GIGYF1, GINM1, GRN, GTF2H1, HLA-DOB, HLA-DQA2, IDUA, IL20RB, ILRUN, ITGBL1, KANSL1, KAT8, KCNC2, KDELR3, KNOP1, LACTB, LAMTOR4, LATS1, LRRC37A, LRRC37A2, LRRFIP2, MAGOHB, METTL25B, MICA, MICB, MRPL43, MTCH2, NCOA7, NDUFS2, NECTIN2, NME8, NUSAP1, PGAP3, PGBD1, PLEKHM1, POLR2E, PPP1R14B, PRSS35, PRSS36, PTPMT1, PVR, PVRIG, RGS5, RITA1, RNF40, SERPINB1, SEZ6L2, SHLD2, SIGLEC11, SIRPB1, SLC25A16, SLC26A1, SLC4A8, SNX31, SNX32, STAG3, STX4, STYX, SURF4, TAF6, TBX6, TEKT4, TEX14, TSPAN14, VWA5B2, WNT3, XPNPEP3, XRCC3, YPEL3, ZKSCAN3, ZNF232, ZNF296, ZNF404, ZNF45, ZSCAN23, ZSCAN26

Column: Table_1.xlsx-Supplementary_Table_1-Unnamed_14; Table_1.xlsx-Supplementary_Table_1-Unnamed_17
Caption: After removing the duplicate genes, a total of 670 potential genes (FDR < 0.05, **Supplementary Table 1**)  Click here for additional data file
Genes (163): ABCB9, ABCF3, ABRAXAS1, ACTR1B, ADGRE1, ALKBH5, ANKRD54, AP1G1, AP4M1, APH1B, BCKDK, BIN1, BLTP3A, BTBD17, C17orf107, C1QTNF4, CASS4, CCDC6, CCDC88B, CCNT2, CD2AP, CD33, CDK10, CDK5R1, CEACAM19, CELF1, CHD3, CHD4, CHRNE, CISD1, CLEC4A, CNIH4, CNN2, CTSH, CYP3A5, DCAF16, DCTN5, DEPDC7, DGKQ, DNA2, DRC10, DRC4, EARS2, EPHX2, FAM209B, FCER1G, FIBP, FNBP4, FZD2, GABBR1, GAL3ST4, GDPGP1, GIGYF1, GINM1, HLA-B, HLA-DOB, HLA-DQA2, HLA-DQB1, HLA-DQB2, HSD3B7, ILRUN, INO80E, INPP5D, IPMK, IRF5, IST1, KAT8, KCNN4, KIF1C, KNOP1, LACTB, LAMTOR4, LASP1NB, LAT2, LILRA5, LILRB2, LMAN2, LRRC37A, LRRC37A2, LRRFIP2, MAPK3, MDN1, MICB, MRPL43, MS4A4A, MS4A6A, MYBPC3, NCK2, NDUFAF7, NDUFS2, NEURL4, NME8, NRBP2, NSF, NUP43, OTULIN, PICALM, PLD2, PRR11, PRSS53, PRXL2A, PTK2B, PVR, QPCT, RAI1, RASAL1, RAVER2, RBCK1, RERE, REXO1, RFWD3, RNF138, RNF167, RNF185, RSPO4, RSRC2, RTN2, SAP30L, SCIMP, SIGLEC7, SLC12A9, SLC24A4, SLC25A16, SLC26A1, SLC35D1, SLC4A8, SLC8B1, SNX32, SPRYD4, SSH2, STYX, SUN2, SYNGR1, TAF6, TAP2, TAS2R60, TBX6, TCTN2, TMEM106B, TMEM163, TMEM230, TMT1A, TOMM34, TP53INP1, TREM2, TREML2, TRIM24, TRIM37, UBASH3B, UFSP1, UNC5CL, VKORC1, WDR18, WDR81, WNT3, XPNPEP3, YPEL3, ZBTB12, ZMIZ2, ZMYND12, ZNF283, ZNF668, ZNF80

Column: Table_1.xlsx-Supplementary_Table_1-Unnamed_15
Caption: After removing the duplicate genes, a total of 670 potential genes (FDR < 0.05, **Supplementary Table 1**)  Click here for additional data file
Genes (514): ABCA7, ABCB9, ABCF3, ABRA, ABRAXAS1, ACE, ACOT1, ACSS2, ACTR1B, ADCY5, ADGRE1, AGFG2, ALG3, ALKBH5, ANKRD36, ANKRD54, ANXA11, AP1G1, AP4M1, APH1B, APOBEC2, APOC1, APOC2, APOC4, APOE, APPL1, ARHGAP1, ARHGAP27, ARL17A, ARL17B, ARMC5, ASB14, ASPHD1, ASTE1, ATP5F1A, ATP8B3, AZGP1, B4GALT3, BAG5, BAG6, BAZ2B, BCAM, BCKDK, BCL2, BEST3, BIN1, BLTP3A, BLZF1, BPTF, BTBD17, BTNL2, C17orf107, C1QBP, C1QTNF4, C2, CAMK2N2, CAMTA2, CARF, CASS4, CAVIN1, CBY1, CCDC25, CCDC6, CCDC88B, CCNT2, CD2AP, CD302, CD33, CD82, CDK10, CDK5R1, CEACAM19, CELF1, CFAP119, CFAP73, CHD3, CHD4, CHPF, CHRNE, CISD1, CLASRP, CLEC18B, CLEC4A, CLN5, CLPTM1, CLU, CNIH4, CNN2, CNPY4, CNTNAP1, COG7, COPS6, CPEB3, CPLX1, CPSF3, CR1, CR2, CRHR1, CRHR2, CRIP2, CSTF1, CTDNEP1, CTSB, CTSH, CTSW, CYP27C1, CYP3A5, DCAF16, DCAF7, DCLK3, DCTN5, DDX54, DEDD, DEFB134, DEPDC7, DGKQ, DMRTA2, DNA2, DNAH11, DNAJC4, DNASE2B, DOC2A, DOK3, DRC10, DRC4, DSTN, DTX4, DYDC2, EARS2, EFCAB5, EGFR, EML2, EPHX2, ERBB2, ERC2, ERCC2, ERLIN1, EXOSC1, F2RL2, FAM180B, FAM209B, FCER1G, FES, FIBP, FMNL1, FNBP4, FRAT1, FZD2, GABBR1, GABPA, GAL3ST4, GALNT6, GAREM2, GDPGP1, GEMIN7, GGA2, GIGYF1, GINM1, GJC3, GNL1, GOSR1, GOSR2, GPC2, GPC5, GPR17, GPRC5B, GRID2IP, GRN, GTF2H1, H4C3, HACD4, HELZ2, HES4, HEXB, HIRIP3, HLA-A, HLA-B, HLA-DOA, HLA-DOB, HLA-DQA2, HLA-DQB1, HLA-DQB2, HLA-DRA, HLA-DRB1, HLA-DRB5, HLA-E, HNRNPD, HP1BP3, HS3ST3B1, HSD3B7, HSPA4, IBSP, ICA1L, IDUA, IL20RB, IL34, ILRUN, INO80E, INPP5D, IPMK, IQCK, IRF5, IST1, ITGB1BP1, ITGBL1, JAML, KANSL1, KAT8, KATNA1, KCNC2, KCNN4, KDELR3, KIF1C, KLC3, KLHDC9, KNOP1, LACTB, LAMTOR4, LANCL2, LASP1NB, LAT2, LATS1, LILRA5, LILRB2, LIMK2, LIMS1, LMAN2, LRCH4, LRRC37A, LRRC37A2, LRRFIP2, LYPD5, MAF, MAGOHB, MAP2K1, MAPK3, MAPT, MARK4, MARVELD3, MAT1A, MATK, MDN1, METTL25B, MICA, MICB, MIEF2, MPP2, MRPL1, MRPL43, MRPS18B, MS4A4A, MS4A6A, MSH5, MTCH2, MTMR4, MTSS2, MYBPC3, MYO15A, MYO1C, NCAPG, NCK2, NCOA7, NDUFAF6, NDUFAF7, NDUFS2, NDUFS3, NECTIN2, NEIL2, NEU1, NEURL2, NEURL4, NHLH2, NIPA2, NIT1, NKAIN2, NKPD1, NME8, NR1H3, NRBP2, NSF, NTRK1, NUP43, NUSAP1, NYAP1, OARD1, OPA3, ORAI3, ORC2, OSGIN2, OTULIN, OTULINL, PABPC1, PAGR1, PALB2, PCDH1, PDCL3, PDIA2, PDIA4, PERM1, PFDN2, PGAP3, PGAP6, PGBD1, PHF23, PHOSPHO1, PICALM, PLCG1, PLD2, PLEKHA1, PLEKHM1, PLK1, PLTP, PMFBP1, PNRC2, POLR1H, POLR2E, PPP1R14B, PPP1R37, PPP2R2A, PPP4C, PRKD3, PRKRIP1, PRR11, PRR14, PRR14L, PRSS35, PRSS36, PRSS53, PRXL2A, PSMC3, PSMC3IP, PTK2B, PTPA, PTPMT1, PVR, PVRIG, QPCT, RAB8B, RAI1, RASAL1, RASGEF1C, RASGRP3, RAVER2, RBBP5, RBCK1, REEP3, RERE, REXO1, RFWD3, RGS5, RIN3, RITA1, RNF138, RNF167, RNF185, RNF40, RNF6, RPN2, RRP12, RSPO4, RSRC2, RTN2, S100A14, SAA4, SAP30L, SCAND3, SCARA3, SCG2, SCIMP, SEL1L3, SEMA4G, SERPINB1, SERPINF1, SETD1A, SEZ6L2, SFI1, SFTPC, SH2D2A, SH2D4B, SHARPIN, SHLD2, SIGLEC11, SIGLEC7, SIRPA, SIRPB1, SIRPG, SLC12A9, SLC24A4, SLC25A11, SLC25A16, SLC25A17, SLC26A1, SLC35D1, SLC35G2, SLC39A13, SLC39A7, SLC4A8, SLC75A1, SLC8B1, SLTM, SLX1A, SNRPD2, SNX1, SNX31, SNX32, SORL1, SPAG9, SPDEF, SPI1, SPINK2, SPPL2C, SPRYD4, SSH2, STAG3, STX1B, STX4, STX6, STYX, SULT1A3, SUN2, SUPT4H1, SURF4, SYNGR1, SYTL2, TAF6, TAOK2, TAP2, TAS2R60, TAT, TBX6, TCTN2, TDRD12, TEKT4, TEX14, TM9SF3, TMED4, TMEM106B, TMEM163, TMEM219, TMEM225B, TMEM230, TMEM254, TMEM81, TMT1A, TNFSF13B, TNKS, TNPO3, TOMM34, TOP3A, TP53INP1, TRAF3, TRAM1, TRANK1, TRAPPC14, TRAPPC6A, TREM2, TREML2, TRIM24, TRIM37, TRIM39, TRIM72, TRIP6, TRPM8, TSPAN14, TSPOAP1, TUBG1, TUBG2, TWNK, UBASH3B, UFSP1, UNC5CL, VGF, VKORC1, VWA5B2, WDR12, WDR18, WDR48, WDR81, WNT3, WNT5A, WWP2, XPNPEP3, XPOT, XRCC3, YPEL3, ZBTB12, ZBTB43, ZCCHC2, ZKSCAN1, ZKSCAN3, ZKSCAN5, ZMIZ2, ZMYND12, ZMYND19, ZNF165, ZNF221, ZNF232, ZNF283, ZNF296, ZNF324, ZNF404, ZNF45, ZNF646, ZNF655, ZNF668, ZNF707, ZNF80, ZSCAN16, ZSCAN21, ZSCAN23, ZSCAN26, ZSCAN31, ZSCAN9, ZYX

Column: Table_1.xlsx-Supplementary_Table_1-Unnamed_16
Caption: After removing the duplicate genes, a total of 670 potential genes (FDR < 0.05, **Supplementary Table 1**)  Click here for additional data file
Genes (442): ABCA7, ABCF3, ABRA, ACE, ACOT1, ACSS2, ACTR1B, ADCY5, AGFG2, ALG3, ALKBH5, ANKRD36, ANXA11, AP4M1, APH1B, APOBEC2, APOC1, APOC2, APOC4, APOE, APPL1, ARHGAP1, ARHGAP27, ARL17A, ARL17B, ARMC5, ASB14, ASPHD1, ASTE1, ATP5F1A, ATP8B3, AZGP1, B4GALT3, BAG5, BAG6, BAZ2B, BCAM, BCL2, BEST3, BIN1, BLZF1, BPTF, BTNL2, C1QBP, C1QTNF4, C2, CAMK2N2, CAMTA2, CARF, CASS4, CAVIN1, CBY1, CCDC25, CCDC6, CCDC88B, CD2AP, CD302, CD33, CD82, CDK10, CEACAM19, CELF1, CFAP119, CFAP73, CHPF, CHRNE, CISD1, CLASRP, CLEC18B, CLN5, CLPTM1, CLU, CNIH4, CNPY4, CNTNAP1, COG7, COPS6, CPEB3, CPLX1, CPSF3, CR1, CR2, CRHR1, CRHR2, CRIP2, CSTF1, CTDNEP1, CTSB, CTSH, CTSW, CYP27C1, DCAF16, DCAF7, DCLK3, DCTN5, DDX54, DEDD, DEFB134, DMRTA2, DNA2, DNAH11, DNAJC4, DNASE2B, DOC2A, DOK3, DRC10, DSTN, DTX4, DYDC2, EARS2, EFCAB5, EGFR, EML2, EPHX2, ERBB2, ERC2, ERCC2, ERLIN1, EXOSC1, F2RL2, FAM180B, FAM209B, FCER1G, FES, FIBP, FMNL1, FNBP4, FRAT1, GABBR1, GABPA, GALNT6, GAREM2, GEMIN7, GGA2, GIGYF1, GINM1, GJC3, GNL1, GOSR1, GOSR2, GPC2, GPC5, GPR17, GPRC5B, GRID2IP, GRN, GTF2H1, H4C3, HACD4, HELZ2, HES4, HEXB, HIRIP3, HLA-A, HLA-DOA, HLA-DOB, HLA-DQA2, HLA-DQB1, HLA-DRA, HLA-DRB1, HLA-DRB5, HLA-E, HNRNPD, HP1BP3, HS3ST3B1, HSD3B7, HSPA4, IBSP, ICA1L, IDUA, IL20RB, IL34, ILRUN, INO80E, IQCK, ITGB1BP1, ITGBL1, JAML, KANSL1, KAT8, KATNA1, KCNC2, KCNN4, KDELR3, KLC3, KLHDC9, KNOP1, LACTB, LAMTOR4, LANCL2, LATS1, LIMK2, LIMS1, LRCH4, LRRC37A, LRRC37A2, LRRFIP2, LYPD5, MAF, MAGOHB, MAP2K1, MAPK3, MAPT, MARK4, MARVELD3, MAT1A, MATK, METTL25B, MICA, MICB, MIEF2, MPP2, MRPL1, MRPL43, MRPS18B, MS4A4A, MSH5, MTCH2, MTMR4, MTSS2, MYO15A, MYO1C, NCAPG, NCOA7, NDUFAF6, NDUFS2, NDUFS3, NECTIN2, NEIL2, NEU1, NEURL2, NHLH2, NIPA2, NIT1, NKAIN2, NKPD1, NME8, NR1H3, NSF, NTRK1, NUP43, NUSAP1, NYAP1, OARD1, OPA3, ORAI3, ORC2, OSGIN2, OTULIN, OTULINL, PABPC1, PAGR1, PALB2, PCDH1, PDCL3, PDIA2, PDIA4, PERM1, PFDN2, PGAP3, PGAP6, PGBD1, PHF23, PHOSPHO1, PICALM, PLCG1, PLD2, PLEKHA1, PLEKHM1, PLK1, PLTP, PMFBP1, PNRC2, POLR1H, POLR2E, PPP1R14B, PPP1R37, PPP2R2A, PPP4C, PRKD3, PRKRIP1, PRR14, PRR14L, PRSS35, PRSS36, PRSS53, PRXL2A, PSMC3, PSMC3IP, PTPA, PTPMT1, PVR, PVRIG, RAB8B, RASGEF1C, RASGRP3, RBBP5, REEP3, RERE, REXO1, RGS5, RIN3, RITA1, RNF167, RNF185, RNF40, RNF6, RPN2, RRP12, RSPO4, S100A14, SAA4, SAP30L, SCAND3, SCARA3, SCG2, SCIMP, SEL1L3, SEMA4G, SERPINB1, SERPINF1, SETD1A, SEZ6L2, SFI1, SFTPC, SH2D2A, SH2D4B, SHARPIN, SHLD2, SIGLEC11, SIGLEC7, SIRPA, SIRPB1, SIRPG, SLC12A9, SLC25A11, SLC25A16, SLC25A17, SLC26A1, SLC35G2, SLC39A13, SLC39A7, SLC4A8, SLC75A1, SLTM, SLX1A, SNRPD2, SNX1, SNX31, SNX32, SORL1, SPAG9, SPDEF, SPI1, SPINK2, SPPL2C, SSH2, STAG3, STX1B, STX4, STX6, STYX, SULT1A3, SUN2, SUPT4H1, SURF4, SYTL2, TAF6, TAOK2, TAT, TBX6, TCTN2, TDRD12, TEKT4, TEX14, TM9SF3, TMED4, TMEM106B, TMEM163, TMEM219, TMEM225B, TMEM254, TMEM81, TNFSF13B, TNKS, TNPO3, TOP3A, TP53INP1, TRAF3, TRAM1, TRANK1, TRAPPC14, TRAPPC6A, TRIM39, TRIM72, TRIP6, TRPM8, TSPAN14, TSPOAP1, TUBG1, TUBG2, TWNK, UBASH3B, UFSP1, VGF, VKORC1, VWA5B2, WDR12, WDR48, WDR81, WNT3, WNT5A, WWP2, XPNPEP3, XPOT, XRCC3, YPEL3, ZBTB43, ZCCHC2, ZKSCAN1, ZKSCAN3, ZKSCAN5, ZMYND19, ZNF165, ZNF221, ZNF232, ZNF283, ZNF296, ZNF324, ZNF404, ZNF45, ZNF646, ZNF655, ZNF668, ZNF707, ZSCAN16, ZSCAN21, ZSCAN23, ZSCAN26, ZSCAN31, ZSCAN9, ZYX

Column: Table_1.xlsx-Supplementary_Table_2-Unnamed_1
Caption: After removing the duplicate genes, a total of 670 potential genes (FDR < 0.05, **Supplementary Table 1**)  Click here for additional data file
Genes (64): AP4M1, ARHGAP1, ARL17A, ARL17B, ASB14, AZGP1, BTNL2, C1QTNF4, CBY1, CDK10, CHRNE, CTSH, DNA2, EARS2, EXOSC1, FIBP, GINM1, GOSR1, GPC5, HLA-A, HLA-DOB, HLA-DQA2, ILRUN, INO80E, KANSL1, KAT8, LRRC37A2, MAPK3, MICA, MICB, MRPL43, MTCH2, NR1H3, OSGIN2, PGAP6, PLEKHM1, POLR2E, PVRIG, RAB8B, RERE, RGS5, RNF40, SEMA4G, SFI1, SH2D4B, SIGLEC11, SLC12A9, SLC25A16, SLC26A1, SLC35G2, SNX32, STAG3, TMEM219, TUBG2, UFSP1, WNT3, XPNPEP3, ZKSCAN1, ZKSCAN3, ZKSCAN5, ZNF232, ZNF296, ZSCAN16, ZSCAN26

Column: Table_1.xlsx-Supplementary_Table_2-Unnamed_2
Caption: After removing the duplicate genes, a total of 670 potential genes (FDR < 0.05, **Supplementary Table 1**)  Click here for additional data file
Genes (54): ASB14, ASPHD1, CCDC6, CLU, DNA2, DNAH11, EARS2, EGFR, EML2, FIBP, GALNT6, GIGYF1, GINM1, GOSR1, GRN, HLA-DOB, HLA-DRA, HLA-DRB1, HSD3B7, IBSP, ICA1L, ILRUN, ITGB1BP1, KDELR3, KNOP1, LIMK2, LRRC37A, LRRC37A2, MICA, MRPL43, MTCH2, NCOA7, NDUFS2, NUSAP1, OSGIN2, PGAP6, PNRC2, POLR2E, PTPA, RIN3, RITA1, SFI1, SLC39A13, SNX32, STAG3, TEX14, WDR12, XPNPEP3, XRCC3, ZKSCAN3, ZNF296, ZNF707, ZSCAN16, ZSCAN26

Column: Table_1.xlsx-Supplementary_Table_2-Unnamed_3
Caption: After removing the duplicate genes, a total of 670 potential genes (FDR < 0.05, **Supplementary Table 1**)  Click here for additional data file
Genes (80): ANXA11, APH1B, APOC2, APOC4, ARL17A, ASB14, ATP8B3, BTNL2, CASS4, CEACAM19, CELF1, CFAP119, CHRNE, CNPY4, CRHR1, CRIP2, DCTN5, DEFB134, DNA2, EARS2, EPHX2, FAM180B, FCER1G, FIBP, GALNT6, GGA2, GINM1, GPC2, GRN, HLA-DOB, HLA-DQA2, HLA-DRA, ILRUN, INO80E, ITGB1BP1, KDELR3, LACTB, LIMS1, LRRC37A, MICA, MICB, MRPL43, MTCH2, MYO15A, OSGIN2, PNRC2, POLR2E, PPP1R14B, PRSS36, PTPA, PVR, PVRIG, REEP3, SCAND3, SCIMP, SLC25A16, SLC26A1, SLC35G2, SLC39A13, SLC4A8, SNX31, SNX32, SSH2, STX4, SUPT4H1, TEKT4, TMEM81, TUBG2, TWNK, UFSP1, WNT3, WWP2, YPEL3, ZKSCAN3, ZNF165, ZNF296, ZNF646, ZNF655, ZSCAN23, ZSCAN26
